Paper: PMC2736931
Gene lists read by software from the paper's tables and supplementary files (Rummagene). Names were converted to human gene symbols, whatever the organism studied; row order is not kept.

Column: 1471-2172-10-45-S3.doc-0-Time
Caption: ME mucosa (see Figure 1) was evaluated by gene array in C57BL/6J:CB mice (Figure **3**)  Additional file 3Type I Interferon-Induced Genes (IFNα/β >IFNγ, ref. 35) Microarray Data. The data represent the medians, ranges and significance levels of the microarray values presented in Figure 3C  Click here for file
Genes (8): IFI44, IFIT1, IFIT2, LY6E, MX2, OAS2, OASL, RIN2
